Paper: PMC10888158
Source: Rummagene, which extracts columns of genes from supplementary tables. Genes are given as human symbols even where the study used another organism, and not in the table's order.

Column: genes-15-00188.nxml-Table_1-Gene
Genes (6): ATP1A3 MT-ND3 MT-ND6 OPA1 SURF1 WFS1
